Paper: PMC11659195
Source: Rummagene, which extracts columns of genes from supplementary tables. Genes are given as human symbols even where the study used another organism, and not in the table's order.

Column: CTM2-14-e70134-s001.pdf-1-CXCL1
Genes (32): IGFBP3 HGF MIF IL10 PGF CCL26 IL5 PPBP TNFSF14 TNFRSF11B IGFBP4 LIF CXCL10 TPO FGF6 TIMP1 KITLG CXCL6 CXCL9 IL13 IGFBP1 FGF7 CXCL13 IFNG IL3 GDNF FLT3LG CX3CL1 CCL24 OSM FGF4 CCL5

Column: CTM2-14-e70134-s001.pdf-6-Unnamed_0
Genes (55): PDE4B CXCL10 GBP4 COXFA4L3 SYNPO CCL1 APOL3 IL15 CXCL9 IL12B EBI3 SYNPO2 PTGS2 ADAM19 GBP1 HSH2D LAMP3 TNFAIP2 CRISPLD2 MT1H OSM CXCL11 CCL3L1 TNFAIP6 ANKRD33B FPR2 TNIP3 CCL5 CCL4L2 CALHM6 IL1B CLEC4E UBD CLEC6A IL2RA CD69 BIRC3 HS3ST3B1 RIPOR2 IL1A CD38 MT1M ANKRD22 ZC3H12A CCL15 HBEGF SLC2A6 CCL19 ACOD1 ADORA2A TNFRSF9 GCH1 NTN1 HIVEP2 MT1F

Column: CTM2-14-e70134-s001.pdf-6-Unnamed_1
Genes (57): MT1X PTGER4 RAB29 SINHCAF ASAP2 NFE2L3 H2BC4 LRRK2 MARCKSL1 APOBEC3G ASPHD2 MT1G CCL3 MT1E DRAM1 CSF2RB NOD2 ACVRL1 RELB LYSMD2 C3AR1 GPR132 KCNJ2 NHS SRGN CD40 NCOA4 DKK2 SLC39A8 CGAS NUAK2 GRAMD1A PTGIR MAP1LC3A TRAFD1 SLC6A12 MGAM NFKBIZ EHD1 TNIP1 NFKB1 LMNB1 SEMA4A SKIL SERPINA1 ICAM1 PNRC1 PMAIP1 TMEM229B RASGRP1 SORBS1 EREG NEMP1 CLEC5A CCL4 S100A8 PLEKHG1

Column: CTM2-14-e70134-s001.pdf-6-Common_down
Genes (58): MXD1 SLC30A1 ACSL4 TRAF1 DUSP5 PIK3R3 SLC8A1 EHBP1L1 RAPGEF2 CD300E C21orf91 H2BC5 CLINT1 TLR2 ZMYND15 SYT11 STARD4 IL10RA FCAR OLR1 CDC42SE2 UBE2D1 ADM NIBAN1 LST1 ACP3 TNFAIP8 SERPINB9 SLC16A3 HCK TAGLN2 NFAM1 FLOT2 ANTXR2 ALDH2 LMTK2 CYLD DENND5A HELZ2 PLA2G4A RASSF5 MARCKS CBX6 CD82 FILIP1L TP53INP2 ABCA1 ABCG1 KIAA0040 DAPP1 NLRP3 CFLAR CLIC4 SNX20 SIGLEC10 IL13RA1 STK26 FSCN1

Column: CTM2-14-e70134-s001.pdf-6-Unnamed_2
Genes (58): AKR1B1 AHCYL2 LPGAT1 SMPDL3A RDH11 ST3GAL2 CRIM1 PDLIM7 PRRG4 SH3BP1 VCP SGMS1 SFT2D2 PTPRJ GCLM CD46 PTPRC CASP7 TMED7-TICAM2 ITPRIP CSRNP1 INSIG1 SLC35H1 SERPINB8 ELAVL4 ECE1 F3 PPP1R16B FMNL3 CMTM6 ARSB ITPRIPL2 SLCO3A1 PPARD TRANK1 SLC44A1 NR3C1 FAM135A SRD5A1 BAK1 KPNB1 SLC36A4 CXCL16 RTN1 FARP2 ARL6IP5 RASSF4 SLC43A2 RPS6KA5 SQLE CD14 MRTFA SC5D LDLR NFAT5 ATP2C1 CA11 IDS

Column: CTM2-14-e70134-s001.pdf-6-Unnamed_3
Genes (7): CDC42SE1 TSPAN14 ARRB1 ELK4 ELOVL5 DSE ARSD

Column: CTM2-14-e70134-s001.pdf-7-Unnamed_0
Genes (42): COX6B1 UQCRC2 BCAP29 NDUFV1 TGOLN2 PPP1CC ATP1B3 CD86 FASN ATP1A1 SLC35F6 AASDHPPT RBM3 LSM5 MRC1 ZYX GIMAP8 UNC93B1 VDAC1 DNAJA1 BST2 NDUFS1 PSMA2 SLC25A1 LRRC8C UNC13D VDAC3 RPN2 ATP2A3 S100A11 IFI35 ARHGEF6 SNRPB2 ALCAM S100A10 MIA3 FTH1 SLC43A3 TM9SF3 LMNA VDAC2 LSS

Column: CTM2-14-e70134-s001.pdf-7-Protein
Genes (41): MAGED2 PRDX5 SAMHD1 GBF1 LCP1 EVI2B TLN1 HNRNPA3 FDPS SH3BP1 APRT PICALM ERH UBAP2L DNAJB11 TES S100A9 GMFG PNPLA6 NDUFB3 PTPN12 DNAJC3 RPLP2 VMP1 APBB1IP TUBA1B EVL MED15 SF3A2 PPIA PGAM1 HADHB SIGLEC9 ERP44 RBMX HCK RNF213 COX7A2 VASP HNRNPD EHBP1L1

Column: CTM2-14-e70134-s001.pdf-8-Unnamed_0
Genes (41): RUFY1 TBXAS1 PRRC1 AHCY SND1 DYNC1H1 EPRS1 FGR RPN1 BCAP31 STIP1 YARS1 LRPPRC EIF4G2 TALDO1 KYNU PDCD5 PDS5B COPA UFL1 AGPS AP2M1 SACM1L ATP6V1G1 NSF ATP6V1D RARS1 CAPG CCT4 CCT5 ALYREF SNX8 RPL23A PHB1 MOB1A PLEC PSMA6 FERMT3 RTCB RPS14 EIF4A1

Column: CTM2-14-e70134-s001.pdf-8-Unnamed_1
Genes (40): ARPC5 RAB18 LRRC47 SHMT2 CHMP4B OTUB1 H1-4 ALDH3A2 GLS GRPEL1 CPPED1 TBC1D2 PLOD3 SQSTM1 PSAP PC PIK3R1 CES1 ADD1 TNS3 PML DARS1 CALCOCO1 CD40 EMC2 CTSD AARS1 ATXN3 SGPL1 IRF5 GM2A TFRC CLPB VAT1 FLNB DHRS4 OAT FCHO2 CERT1 IPO9

Column: CTM2-14-e70134-s001.pdf-9-Unnamed_0
Genes (61): RPS2 SEC11A CRYZ CYCS UNC13D ATP5PB MTAP TMEM43 AP2A1 ABRAXAS2 PRDX6 CCDC124 COTL1 PFN1 ACTL6A PSMD7 ERAP1 TMCO1 GBF1 CD14 SERPINH1 PSMB10 ACLY S100A10 GNB2 RPN2 RNF213 HPRT1 ACO1 THEMIS2 PSMA2 EEF2 ADPGK HNMT ATP2A3 EHD1 FMNL1 PAFAH1B2 VCL VPS13C ADSS2 CD163 ANXA6 ACSL4 STING1 HIP1 PSMA4 LYPLA2 RAP1B COPG2 TAPBP PPA1 NDUFA9 PGLS MT-CO3 MAPRE1 U2AF2 TIMM50 PTGR1 CASP1 CTSZ

Column: CTM2-14-e70134-s001.pdf-10-Protein
Genes (52): PPP1CC SMARCE1 EIF6 NUP62 SOAT1 RPL8 VAMP8 SPTBN1 P4HB NOMO1 HCFC1 NCLN H1-4 ANXA11 GIMAP1 XRN2 NUDC RPL36AL ECHS1 RAB14 GOLGB1 GRPEL1 EIF4A1 CLASP2 NUCB1 FUS DDX17 NRP1 PNN PPIF LRRC47 TBL1XR1 SLC4A1AP NUP93 ACADVL CCDC88A RPL7A EDC4 CLIP1 ST13 HNRNPA3 POLR2A RPS18 XRCC6 TCEA1 GOLGA2 SKIC8 MVP KHSRP FBL PHB1 SART1

Column: CTM2-14-e70134-s001.pdf-11-Unnamed_0
Genes (38): ACTG2 UQCRH PRDX6 TSLIG3B RTN3 PPP4C ABCD1 PDCD2 DAZAP1 STX11 CD3E MACROH2A1 BAX ASDURF ITFG1 THEMIS2 TPST2 CDC42SE2 PEA15 COMT PRNP PIK3CB COL9A3 APEX1 IFIT3 RPL9 KRT84 MATR3 SEC23A TMEM209 GGCT ERBIN KRT74 UBL4A RFC1 NOL3 GATAD2B STT3A

Column: CTM2-14-e70134-s001.pdf-12-Unnamed_0
Genes (68): AIMP2 GSDMD DCPS ATP5F1A MRE11 MESD RAN HEATR3 TRAPPC11 VPS4B GANAB AGAP3 WDR81 VPS16 MCCC2 SARS2 CTBP1 GNPDA1 ATP6V1G1 ARL3 PWP1 MRPL13 BUB3 NIT1 PIK3CG CRYZ MRPL12 HS1BP3 HSP90B1 DLAT PSMD11 POFUT1 RPL10A ARSB ATP6V0D1 RTRAF CORO1B OPTN SRP54 NOP10 DNAJC1 PPIB ATP5PO GLUD1 APPL1 SNU13 TRAPPC3 MBNL1 ACADSB ALDH18A1 TM9SF3 ELAVL1 P4HA1 RPS3 ADSL FARSB RABGAP1 SNX1 SRP9 ACADVL ERP29 POLR2B EXOC8 SAE1 COMMD7 RPL15 NCOR2 ELMO1

Column: CTM2-14-e70134-s001.pdf-12-Unnamed_1
Genes (61): NELFCD TMEM245 ATAD2B UBASH3A GNPDA2 WDR74 RPL11 NT5C3A FARSB RRM2B VAMP2 APPL2 ELAVL2 RILP AIDA MMAB EED ISY1 CIAO1 UXS1 ATF6 MRPL1 RAN OXSR1 MRPL23 ACADVL MRPL11 SP1 PSMD12 EARS2 COX17 EEPD1 CORO1B TANGO6 MRPL13 SEPTIN3 CTBP2 MAOB RTRAF UQCC2 VPS4B TAF4 DLAT PTTG1IP BUD31 ATP6V0D2 LCK GLUD2 OXSM CSNK1E ALKBH7 SRSF6 DNAJC2 PUM3 PPIB KNG1 CBR4 CRYZ AKT2 AVEN RMC1
